Paper: PMC3817418
Source: Rummagene, which extracts columns of genes from supplementary tables. Genes are given as human symbols even where the study used another organism, and not in the table's order.

Column: fgene-04-00222.nxml--Protein
Caption: Table **4**  Transmembrane receptor genes implicated in ASDATP2B2CADPS2CHRNA7GABRG3SLC1A1SLC6A4SLC12A2SLC25A12TRPM1
Genes (9): ATP2B2, CADPS2, CHRNA7, GABRG3, SLC12A2, SLC1A1, SLC25A12, SLC6A4, TRPM1
